Paper: PMC9382085 (part 2 of 2)
Gene lists read by software from the paper's tables and supplementary files (Rummagene). Names were converted to human gene symbols, whatever the organism studied; row order is not kept.

Column: Table5.XLSX-Hub_network-Topological_characteristics_of_Hub_network
Caption: Click here for additional data file
Genes (1291): A2M, ABCE1, ABI1, ABL1, ACIN1, ACTA1, ACTA2, ACTB, ACTG1, ACTL6A, ACTN1, ACTN4, ACTR2, ACTR3, ADRB2, AGO2, AHCY, AHCYL1, AHNAK, AHSA1, AIFM1, AIMP2, AIRE, AKT1, ALB, ALDOA, ALYREF, AMBRA1, AMFR, AMOT, ANLN, ANP32A, ANP32B, ANXA1, ANXA2, ANXA7, AP2A1, AP2B1, AP2M1, APBB1, APC, APEX1, APP, AR, ARAF, ARF1, ARF6, ARHGDIA, ARRB1, ARRB2, ASB15, ASH2L, ASS1, ATF2, ATG5, ATM, ATP1A1, ATP5F1A, ATP5F1B, ATP5F1C, ATP5PB, ATP5PO, ATP6V1A, ATP6V1B2, ATR, ATXN1, ATXN3, AURKA, AURKB, AXIN1, BAG1, BAG2, BAG3, BAG6, BANF1, BARD1, BAX, BCAR1, BCAR3, BCL10, BCL2, BCL2L1, BCL6, BCLAF1, BCR, BECN1, BIRC2, BIRC3, BLM, BMI1, BRCA1, BRD4, BRIX1, BSG, BTK, BTRC, BUB1, BUB1B, BUB3, BYSL, C1QBP, CACYBP, CAD, CALCOCO2, CALR, CALU, CAND1, CANX, CAPN1, CAPZA1, CAPZA2, CAPZB, CARM1, CASP3, CASP7, CASP8, CAV1, CBL, CBLB, CBX1, CBX2, CBX3, CBX4, CBX5, CCAR2, CCDC8, CCNA1, CCNA2, CCNB1, CCND1, CCNE1, CCT2, CCT3, CCT4, CCT5, CCT6A, CCT7, CCT8, CD2AP, CD4, CD81, CDC20, CDC27, CDC37, CDC42, CDC5L, CDC73, CDH1, CDK1, CDK2, CDK4, CDK5, CDK6, CDK7, CDK8, CDK9, CDKN1A, CDKN1B, CDKN2A, CEBPA, CEBPB, CENPA, CEP128, CEP135, CEP152, CEP170, CEP250, CEP43, CEP55, CEP57, CEP76, CFL1, CFTR, CHAF1A, CHD3, CHD4, CHEK1, CHEK2, CHMP4B, CHUK, CKAP5, CLK1, CLNS1A, CLTC, CLU, CNBP, CNTRL, CNTROB, COIL, COMMD3-BMI1, COPA, COPB1, COPS2, COPS5, COPS6, COQ9, CORO1C, COXFA4, COXFA4L3, CPAP, CPSF6, CREB1, CREBBP, CRK, CRKL, CRMP1, CRY1, CRY2, CRYAB, CSE1L, CSK, CSNK1A1, CSNK1E, CSNK2A1, CSNK2A2, CSNK2A3, CSNK2B, CTBP1, CTBP2, CTNNA1, CTNNB1, CTR9, CTTN, CUL1, CUL2, CUL3, CUL4A, CUL4B, CUL5, CUL7, DAB2, DARS1, DAXX, DBN1, DCAF1, DCTN1, DCTN2, DCUN1D1, DDB1, DDOST, DDX1, DDX17, DDX18, DDX21, DDX24, DDX39B, DDX3X, DDX5, DEK, DHX15, DHX9, DISC1, DKC1, DLG4, DNAJA1, DNAJA2, DNAJA3, DNAJB1, DNAJC7, DNM2, DNMT1, DNMT3L, DSP, DSTN, DVL2, DYNC1H1, DYNLL1, DYNLT1, DYRK1A, E2F1, EBNA1BP2, ECPAS, ECT2, EED, EEF1A1, EEF1A2, EEF1D, EEF1G, EEF2, EFTUD2, EGFR, EHMT2, EIF1B, EIF2AK2, EIF2S1, EIF3A, EIF3E, EIF3F, EIF3I, EIF4A1, EIF4A3, EIF4B, EIF4G1, EIF6, ELAVL1, ELOC, EMD, ENO1, EP300, EPAS1, EPB41, EPB41L3, EPRS1, EPS15, ERBB2, ERBB3, ERBIN, ERCC6, ERG, ESR1, ESRRB, ETFA, ETS1, EWSR1, EZH2, EZR, FAF1, FAF2, FAS, FASLG, FASN, FBF1, FBL, FBXO25, FBXO6, FBXW11, FBXW7, FGFR1, FHL2, FKBP4, FKBP5, FKBP8, FLNA, FLNB, FLOT1, FN1, FOS, FOXB1, FOXG1, FOXK2, FOXL1, FOXM1, FOXO3, FOXQ1, FTSJ1, FTSJ3, FUBP1, FUS, FYN, FZR1, G3BP1, GAB1, GABARAPL2, GADD45A, GAN, GANAB, GAPDH, GATAD2B, GCN1, GEMIN4, GH1, GNAI2, GNB2, GNL3, GOLGA2, GOLT1B, GRB2, GRK5, GSK3B, GSTK1, GTF2B, GTF2F1, GTF2I, GTPBP4, GTSE1, H1-1, H1-2, H2AC20, H2AC4, H2AC8, H2AX, H2BC21, H2BC5, H3-3A, H3-3B, H3-4, H3C1, H3C10, H3C11, H3C12, H3C13, H3C14, H3C15, H3C2, H3C3, H3C4, H3C6, H3C7, H3C8, H4C1, H4C11, H4C12, H4C13, H4C14, H4C15, H4C16, H4C2, H4C3, H4C4, H4C5, H4C6, H4C8, H4C9, HADHA, HAUS1, HAUS2, HAX1, HCFC1, HCK, HDAC1, HDAC2, HDAC3, HDAC4, HDAC5, HDAC6, HDAC9, HDGF, HECW2, HERC2, HGS, HIF1A, HINT1, HLA-B, HLA-C, HMGA1, HMGB1, HNF4A, HNRNPA0, HNRNPA1, HNRNPA2B1, HNRNPA3, HNRNPAB, HNRNPC, HNRNPD, HNRNPDL, HNRNPF, HNRNPH1, HNRNPH2, HNRNPH3, HNRNPK, HNRNPL, HNRNPM, HNRNPR, HNRNPU, HNRNPUL1, HRAS, HSD17B10, HSF1, HSP90AA1, HSP90AB1, HSP90B1, HSPA1A, HSPA1B, HSPA1L, HSPA4, HSPA5, HSPA6, HSPA8, HSPA9, HSPB1, HSPB2, HSPD1, HSPE1, HSPH1, HTT, HUWE1, IARS1, ICAM1, IFI16, IGBP1, IGF1R, IGF2BP3, IKBKB, IKBKE, IKBKG, ILF2, ILF3, ILK, IMMT, IMPDH2, INPPL1, INSR, IPO5, IPO7, IPO9, IQCB1, IQGAP1, IRAK1, IRS1, IRS4, ISG15, ITCH, ITGA4, ITGB1, ITSN1, JAK1, JAK2, JAK3, JUN, JUP, KAT2A, KAT2B, KAT5, KAT7, KDM1A, KEAP1, KHDRBS1, KHSRP, KIF11, KIF5B, KIFC3, KIT, KMT2A, KPNA1, KPNA2, KPNB1, KRAS, KRT18, KRT31, KRT40, KRTAP10-3, KRTAP10-7, LARP1, LATS1, LATS2, LCK, LDHA, LDHB, LGALS1, LGALS3, LGALS3BP, LGR4, LIG4, LIMA1, LMNA, LMNB1, LMO2, LNX1, LOC102724594, LRIF1, LRPPRC, LRRK2, LUC7L2, LUZP4, LYAR, LYN, LZTS2, MACROH2A1, MAGED1, MAGOH, MAP1LC3A, MAP1LC3B, MAP2K1, MAP3K1, MAP3K14, MAP3K3, MAP3K5, MAP3K7, MAPK1, MAPK14, MAPK3, MAPK6, MAPK8, MAPK9, MAPRE1, MAPT, MARK2, MATR3, MAX, MCC, MCM2, MCM3, MCM4, MCM5, MCM6, MCM7, MDC1, MDM2, MECP2, MED1, MED12, MED20, MED23, MED28, MED4, MEN1, MEOX2, MEPCE, MET, MGMT, MLH1, MMS19, MOB4, MORF4L1, MORF4L2, MPG, MRE11, MRPL58, MSH2, MSH6, MSN, MTA1, MTA2, MTHFD1, MTNR1A, MTNR1B, MTOR, MTREX, MVP, MYBBP1A, MYC, MYH10, MYH9, MYO18A, MYO19, MYO1C, MYOD1, NANOG, NAP1L1, NASP, NBN, NCBP1, NCK1, NCK2, NCOA1, NCOA2, NCOA3, NCOA6, NCOR1, NCOR2, NCSTN, NDRG1, NDUFS3, NEDD4, NEDD4L, NEDD8, NEK6, NF2, NFATC1, NFATC2, NFE2L2, NFKB1, NFKB2, NFKBIA, NFKBIB, NIF3L1, NIFK, NIN, NINL, NME1-NME2, NME2, NOLC1, NONO, NOP2, NOP56, NOP58, NOS2, NOTCH1, NPHP1, NPM1, NR3C1, NR4A1, NSD2, NSD3, NSF, NTRK1, NUCLEOLIN, NUDC, NUDT21, NUFIP1, NUMA1, NUP107, NUP153, NUP50, NUP62, OBSL1, OFD1, OPTN, OTUB1, P4HB, PA2G4, PABPC1, PABPC4, PAICS, PAK1, PAK2, PAN2, PARD3, PARP1, PAXIP1, PCBP1, PCBP2, PCK1, PCM1, PCMT1, PCNA, PDCD6, PDCD6IP, PDGFRB, PDIA3, PDIA6, PDLIM7, PEDS1-UBE2V1, PELP1, PFKP, PGK1, PGR, PHB1, PHB2, PHGDH, PHLDA3, PIAS1, PIAS4, PICALM, PIK3CA, PIK3R1, PIK3R2, PIK3R3, PIN1, PINX1, PKM, PLCG1, PLEC, PLK1, PML, POLR1C, POLR2A, POLR2B, POLR2C, POLR2E, POLR2G, POT1, POU5F1, POU5F1B, PPARG, PPIA, PPIB, PPM1G, PPME1, PPP1CA, PPP1CB, PPP1CC, PPP1R12A, PPP2CA, PPP2CB, PPP2R1A, PPP2R1B, PPP5C, PRDX1, PRDX2, PRKAA1, PRKAA2, PRKAB1, PRKACA, PRKAR1A, PRKCA, PRKCB, PRKCD, PRKCE, PRKCG, PRKCI, PRKCZ, PRKDC, PRKN, PRMT1, PRMT5, PRPF19, PRPF4, PRPF40A, PRPF6, PRPF8, PSEN1, PSMA1, PSMA2, PSMA3, PSMA4, PSMA5, PSMA6, PSMA7, PSMB1, PSMB2, PSMB3, PSMB4, PSMB5, PSMB7, PSMC1, PSMC2, PSMC3, PSMC4, PSMC5, PSMC6, PSMD1, PSMD11, PSMD12, PSMD13, PSMD14, PSMD2, PSMD3, PSMD4, PSMD6, PSMD7, PSMD8, PSME3, PTBP1, PTEN, PTGER3, PTGES3, PTK2, PTK2B, PTMA, PTP4A3, PTPN1, PTPN11, PTPN6, PTPRJ, PUF60, PXN, RAB11A, RAB1A, RAB2A, RAB5A, RAB5C, RAB7A, RAC1, RACGAP1, RACK1, RAD21, RAD23A, RAD23B, RAD50, RAD51, RAE1, RAF1, RALY, RAN, RANBP2, RANBP9, RANGAP1, RARA, RASA1, RB1, RBBP4, RBBP5, RBBP7, RBL1, RBM10, RBM14, RBM14-RBM4, RBM25, RBM39, RBM4, RBM8A, RBMX, RBPJ, RBPMS, RBX1, RC3H1, RCC1, RCN1, REL, RELA, RELB, RFC1, RFC4, RHOA, RIF1, RIPK1, RIPK2, RIPK3, RNF11, RNF126, RNF2, RNF20, RNPS1, RPA1, RPA2, RPA3, RPGRIP1L, RPL10, RPL10A, RPL10L, RPL11, RPL12, RPL13, RPL13A, RPL14, RPL15, RPL17, RPL18, RPL18A, RPL19, RPL21, RPL22, RPL23, RPL23A, RPL24, RPL26, RPL27, RPL27A, RPL28, RPL29, RPL3, RPL30, RPL31, RPL32, RPL34, RPL35, RPL35A, RPL36, RPL37A, RPL38, RPL4, RPL5, RPL6, RPL7, RPL7A, RPL8, RPL9, RPLP0, RPLP1, RPLP2, RPN1, RPS10, RPS11, RPS12, RPS13, RPS14, RPS15, RPS15A, RPS16, RPS17, RPS18, RPS19, RPS2, RPS20, RPS21, RPS23, RPS24, RPS25, RPS26, RPS27, RPS27A, RPS28, RPS3, RPS3A, RPS4X, RPS5, RPS6, RPS6KA1, RPS6KA5, RPS6KB1, RPS6KB2, RPS7, RPS8, RPS9, RPSA, RPTOR, RTCB, RTN4, RUNX1, RUVBL1, RUVBL2, RXRA, S100A9, SAFB, SAP18, SART1, SART3, SDCBP, SEC16A, SEC23A, SENP3, SERBP1, SERPINH1, SET, SETDB1, SF1, SF3A1, SF3A2, SF3A3, SF3B1, SF3B2, SF3B3, SF3B4, SF3B6, SFN, SFPQ, SGK1, SGTA, SH3KBP1, SHC1, SIAH1, SIN3A, SIRT1, SIRT6, SIRT7, SKI, SKIL, SKP1, SKP2, SLC25A3, SLC25A5, SLC25A6, SMAD1, SMAD2, SMAD3, SMAD4, SMAD7, SMAD9, SMARCA2, SMARCA4, SMARCA5, SMARCAD1, SMARCB1, SMARCC1, SMARCC2, SMARCD1, SMARCE1, SMC1A, SMC2, SMC3, SMN1, SMN2, SMURF1, SMURF2, SNAI1, SNCA, SND1, SNRNP200, SNRNP70, SNRPA1, SNRPC, SNRPD1, SNRPD2, SNRPD3, SNU13, SNW1, SOCS3, SOD1, SORT1, SOX2, SP1, SPICE1, SPRTN, SPTAN1, SPTBN1, SQSTM1, SRC, SREK1, SRPK1, SRPK2, SRPRB, SRRM1, SRRM2, SRSF1, SRSF11, SRSF2, SRSF3, SRSF5, SRSF7, SSB, SSBP1, SSR4, SSRP1, SSX2IP, STAT1, STAT3, STAT5A, STAU1, STIP1, STK11, STRAP, STUB1, SUGT1, SUMO1, SUMO2, SUMO3, SUMO4, SUPT16H, SUPT5H, SUV39H1, SUZ12, SVIL, SYK, SYNCRIP, SYNPO, TAB1, TAB2, TADA2A, TAF1, TAF15, TAF9, TAGLN2, TARDBP, TARS1, TBK1, TBP, TCERG1, TCF3, TCF4, TCP1, TCTN2, TCTN3, TERF1, TERF2, TERF2IP, TERT, TFAP4, TFG, TGFB1, TGFBR1, TGFBR2, TGM2, THRA, THRAP3, THRB, TIMM50, TINF2, TJP1, TK1, TKT, TLE1, TLE5, TLN1, TMEM17, TMEM216, TMOD3, TNF, TNFAIP3, TNFRSF1A, TNFRSF1B, TNIK, TNIP1, TNK2, TOMM40, TOP1, TOPBP1, TP53, TP53BP1, TP53BP2, TP63, TP73, TPI1, TPM1, TPM2, TPM3, TPM4, TPR, TPTEP2-CSNK1E, TRA2A, TRA2B, TRADD, TRAF1, TRAF2, TRAF3, TRAF4, TRAF6, TRAP1, TRIM21, TRIM23, TRIM24, TRIM25, TRIM27, TRIM28, TRIM29, TRIM54, TRIP6, TRRAP, TSC22D1, TSG101, TSR1, TTC1, TTN, TUBA1A, TUBA1B, TUBA1C, TUBA4A, TUBB, TUBB2A, TUBB3, TUBB4A, TUBB4B, TUBG1, TUBGCP3, TUFM, TXLNA, TXN, TYK2, U2AF1, U2AF2, UBA1, UBA52, UBASH3B, UBB, UBC, UBE2D1, UBE2D2, UBE2D3, UBE2E1, UBE2E3, UBE2I, UBE2K, UBE2L3, UBE2N, UBE2V1, UBE3A, UBE4B, UBL4A, UBQLN1, UBQLN4, UBR5, UBTF, UBXN1, UBXN7, UCHL3, UCHL5, UFD1, UHRF1, UNC45A, UPF1, UQCRC2, USHBP1, USP11, USP15, USP37, USP39, USP4, USP7, USP9X, UTP14A, VAPA, VAPB, VARS1, VASP, VAV1, VCAM1, VCL, VCP, VDAC1, VDAC2, VDAC3, VDR, VHL, VIM, VTN, WAS, WASL, WDR1, WDR5, WDR77, WDR83, WRAP73, WWOX, WWP1, WWP2, XIAP, XPO1, XPO7, XRCC1, XRCC3, XRCC5, XRCC6, XRN1, YAP1, YBX1, YBX3, YEATS4, YES1, YWHAB, YWHAE, YWHAG, YWHAH, YWHAQ, YWHAZ, YY1, ZBTB1, ZBTB16, ZDHHC17, ZNF512B, ZNRD2, ZYX

Column: Table5.XLSX-CPPI_network-Topological_characteristics_of_candidate_targets_in_CPPI_network
Caption: Click here for additional data file
Genes (409): ABL1, ACTB, ACTG1, AHSA1, AKT1, ANXA2, AP2M1, APP, AR, ARRB1, ARRB2, ATP5F1A, ATP5F1B, AURKA, AURKB, BAG2, BARD1, BMI1, BRCA1, BTRC, C1QBP, CAD, CAND1, CANX, CBL, CCDC8, CCT2, CCT3, CCT4, CCT5, CCT6A, CCT7, CD81, CDC20, CDC37, CDC5L, CDK1, CDK2, CDK9, CDKN1A, CDKN2A, CEP250, CFL1, CHD3, CHD4, CHUK, CLTC, COMMD3-BMI1, COPS5, COPS6, CREBBP, CRK, CSNK2B, CTNNB1, CUL1, CUL2, CUL3, CUL4A, CUL4B, CUL5, CUL7, DAXX, DBN1, DCUN1D1, DDB1, DDX17, DDX21, DDX3X, DDX5, DHX15, DHX9, DNAJA1, DYNC1H1, EED, EEF1A1, EEF1D, EEF1G, EEF2, EFTUD2, EGFR, EIF4A3, EIF6, EMD, ENO1, EP300, EPS15, ESR1, EWSR1, EZH2, FBL, FBXO6, FBXW11, FLNA, FN1, FUS, GAPDH, GRB2, GSK3B, H2AX, H3-4, H3C1, H3C10, H3C11, H3C12, H3C2, H3C3, H3C4, H3C6, H3C7, H3C8, H4C1, H4C11, H4C12, H4C13, H4C14, H4C15, H4C16, H4C2, H4C3, H4C4, H4C5, H4C6, H4C8, H4C9, HDAC1, HDAC2, HDAC3, HDAC5, HDAC6, HDGF, HIF1A, HNRNPA1, HNRNPA2B1, HNRNPA3, HNRNPC, HNRNPD, HNRNPF, HNRNPH1, HNRNPK, HNRNPM, HNRNPR, HNRNPU, HSP90AA1, HSP90AB1, HSP90B1, HSPA1A, HSPA1B, HSPA1L, HSPA4, HSPA5, HSPA8, HSPA9, HSPB1, HSPD1, HTT, HUWE1, ICAM1, IKBKB, IKBKE, IKBKG, ILF2, ILF3, ILK, IQGAP1, ITGA4, JUN, KAT2B, KAT5, KDM1A, KHDRBS1, KPNA2, KPNB1, LDHA, LDHB, LIMA1, LMNA, LRRK2, LUC7L2, MAGOH, MAP3K1, MAP3K14, MAP3K3, MAPK1, MAPK3, MATR3, MCM2, MCM3, MCM5, MCM7, MDC1, MDM2, MEPCE, MSH2, MYC, MYH9, MYO1C, NAP1L1, NCOA3, NCOR1, NEDD8, NFKB1, NFKB2, NFKBIA, NONO, NOP56, NOS2, NPM1, NR3C1, NTRK1, NUCLEOLIN, OBSL1, P4HB, PABPC1, PABPC4, PAK1, PAN2, PARP1, PAXIP1, PCBP1, PCNA, PHB1, PIK3R1, PKM, PLK1, PML, POLR2A, PPP1CA, PPP1CB, PPP1CC, PPP2CA, PPP2R1A, PRKCA, PRKDC, PRKN, PRMT1, PRMT5, PRPF19, PRPF40A, PRPF8, PSMA1, PSMA2, PSMA3, PSMA6, PSMC1, PSMC2, PSMC3, PSMC5, PSMD1, PSMD11, PSMD2, PSMD3, PSMD4, PTBP1, PTEN, PUF60, PXN, RACK1, RAD21, RAF1, RAN, RANBP2, RB1, RBBP4, RBM39, RBMX, RBX1, RELA, RNF2, RNPS1, RPA1, RPA2, RPA3, RPL10, RPL11, RPL13, RPL14, RPL18A, RPL22, RPL23, RPL23A, RPL24, RPL3, RPL31, RPL37A, RPL38, RPL4, RPL5, RPL6, RPL7, RPL7A, RPLP0, RPN1, RPS10, RPS11, RPS13, RPS14, RPS15A, RPS16, RPS18, RPS19, RPS2, RPS20, RPS27, RPS27A, RPS3, RPS3A, RPS4X, RPS5, RPS6, RPS6KB2, RPS7, RPS8, RPS9, RPSA, RUVBL1, RUVBL2, SET, SF1, SF3A1, SF3B1, SF3B2, SF3B3, SFN, SFPQ, SHC1, SIN3A, SIRT1, SIRT7, SKP1, SLC25A5, SMAD2, SMAD3, SMARCA4, SMARCA5, SMARCC1, SMARCC2, SMC1A, SMC3, SMN1, SMN2, SMURF1, SNCA, SNRNP200, SNRNP70, SNRPA1, SNU13, SNW1, SP1, SPTAN1, SPTBN1, SQSTM1, SRC, SRPK1, SRPK2, SRRM1, SRRM2, SRSF1, SRSF2, SSRP1, STAT3, STAU1, STIP1, STUB1, SUMO1, SUMO2, SUPT16H, SUZ12, SYNCRIP, TARDBP, TBK1, TCP1, THRAP3, TNFRSF1A, TOP1, TP53, TP53BP1, TRAF2, TRAF6, TRIM28, TUBA1A, TUBA1C, TUBA4A, TUBB, TUBB4B, TUBG1, TUFM, U2AF2, UBC, UBE2I, UBL4A, UCHL5, USP7, VCAM1, VCL, VCP, VHL, VIM, WDR5, XPO1, XRCC5, XRCC6, YBX1, YWHAB, YWHAE, YWHAG, YWHAH, YWHAQ, YWHAZ, YY1

Column: Table3.XLSX-Sheet1-Unnamed_1
Caption: Click here for additional data file
Genes (393): ABAT, ABCB1, ABCG2, ACHE, ACP4, ACTA1, ACTA2, ACTB, ACTC1, ACTG1, ACTG2, ACTL6B, ACTL7A, ACTL7B, ACTR1A, ACTR1B, ACTR2, ACTR3, ACTR8, ACTRT1, ACTRT2, ACTRT3, ADA, ADAR, ADARB1, ADARB2, ADH1A, ADH1B, ADH1C, ADH5, ADK, ADORA1, ADORA2A, ADORA2B, ADRA1A, ADRA1B, ADRA1D, ADRA2A, ADRA2C, ADRB1, ADRB2, ADRB3, AGT, AGXT, AHR, AKR1B1, AKR1C3, AKT1, ALB, ALDH2, ALOX5, AMBP, AMD1, AMY1A, AMY1B, AMY1C, ANG, ANXA5, APCS, APOA2, AR, ASIC1, ASIC2, ASIC3, ASIC5, ATF2, ATP8A1, BACE1, BAG1, BAX, BCAT2, BCHE, BCKDHA, BCL2, BCL2L1, BGLAP, BID, BIRC2, BMP2, BMP7, CA1, CA12, CA2, CALM1, CALM3, CASP1, CASP3, CASP7, CASP8, CASP9, CBR1, CCL2, CCNA2, CCNB1, CCND1, CD69, CD79A, CDC25B, CDC42, CDK2, CDK4, CDK5R1, CDK6, CDKN1A, CES1, CFB, CFD, CHEK1, CHIT1, CHRM1, CHRM3, CHRM4, CHRM5, CMA1, CPB1, CRAT, CREB1, CSNK1G2, CSNK2A1, CTNNA1, CTRB1, CTSB, CTSD, CTSK, CTSS, CTSV, CX3CL1, CXCL1, CXCL12, CXCL8, CYCS, CYP1A1, CYP3A4, DAPK1, DCK, DCTN4, DDC, DDIT3, DDX6, DHFR, DHODH, DPEP1, DPP4, EDN1, EEIG1, EGFR, EGR1, EIF6, EPHB4, EPO, ESM1, ESR1, ESR2, ESRRG, F10, F2, F3, F8A1, FABP4, FAP, FCAR, FGF2, FGF7, FGFR1, FKBP1A, FN1, FOS, FOXO1, FYN, G6PC1, GABPA, GABRA1, GABRA2, GABRA3, GABRA6, GAL, GALK1, GBA1, GCG, GFAP, GHRL, GLRX, GLUD1, GOT1, GOT2, GPX4, GRIA2, GSK3B, GSR, GSTP1, GTF2H1, HCK, HCRT, HERC5, HGF, HIF1A, HK1, HMOX1, HNF4A, HNRNPD, HSD11B1, HSD17B1, HSD17B11, HSP90AA1, HSPA8, ICAM1, ICAM2, IFNG, IGF2, IL10, IL12A, IL12B, IL13, IL17A, IL1B, IL2RA, IL4, IL6, IMPA1, IMPDH2, INS, ISG20, JCHAIN, JUN, KAT2B, KCNH2, KCNN4, KDR, KEAP1, KHDRBS1, KIF11, KIF5B, KL, KSR2, KYAT1, LCN2, LGALS7, LGALS7B, LTA4H, LYZ, MAOA, MAOB, MAPDA, MAPK1, MAPK10, MAPK14, MAPK3, MAPK8, MAPKAPK2, MAPT, ME2, ME3, MET, MGAM, MIF, MMP1, MMP13, MMP2, MMP3, MMP8, MMP9, MPO, MR1, MT3, MTAP, MTOR, MYH6, NCOA1, NCOA2, NCS1, NFE2L2, NFKB1, NFKBIA, NOS1, NOS2, NOS3, NPR3, NQO2, NR1H2, NUDT9, NUP62, OAT, OPRD1, OPRM1, OTC, OXA1L, OXT, P2RY1, P2RY11, P3H1, P3H3, P4HA2, PAH, PARK7, PARP1, PCK1, PCSK9, PDE10A, PDE4B, PDE4D, PDGFA, PDPK1, PGAM5, PGR, PIK3CA, PIK3CB, PIK3CD, PIK3CG, PIM1, PKIA, PLAU, PLK1, PM20D2, PNP, PNPO, POLD1, PPARG, PPIA, PRKAA1, PRKAA2, PRKAB1, PRKCA, PRKCB, PRKCG, PRKCZ, PRSS1, PRSS3, PSPH, PTGS1, PTGS2, PTPN1, PYGL, QPCT, RAB11A, RAC1, RAC2, RAC3, RASGRF2, RELA, REN, RHOA, RHOB, RTN4R, RTP1, RUNX1T1, RUNX2, RXRA, SCN5A, SDHA, SELP, SHBG, SIRT1, SLC25A10, SLC2A1, SLC5A12, SLC5A5, SLC5A6, SLC5A8, SLC6A2, SLC6A3, SLC6A4, SNRPA, SOD1, SOD2, SORD, SPHK1, SQSTM1, SRC, SRM, SST, STAT3, STS, SULT2A1, TEP1, TGFBR2, THRB, TNF, TNFSF10, TNK2, TOP2A, TP53, TPI1, TPO, TREM1, TTPA, TTR, TYMP, TYR, VEGFA, WDTC1, WEE1, WWOX, YARS1
